Paper: PMC3470785 (part 4 of 18)
Gene lists read by software from the paper's tables and supplementary files (Rummagene). Names were converted to human gene symbols, whatever the organism studied; row order is not kept.

Column: NIHMS377161-supplement-12.pdf-643-Unnamed_0
Genes (18): ARX, CATSPER3, EFHC1, FAM181B, FIBIN, KLF15, KLF8, LARP1B, PALM3, PLA2G12B, SLC35B3, SLC35G1, SOX1, SPATA31G1, SPATS1, STK11, TSSK6, UNC5CL

Column: NIHMS377161-supplement-12.pdf-644-POLR1E
Genes (12): ARID2, CDAN1, CFAP276, CIMIP6, FXYD4, FYB2, MIDN, PLAAT5, RAPH1, SELENOH, SPACA4, ZNRF1

Column: NIHMS377161-supplement-12.pdf-645-Unnamed_1
Genes (20): ANKRD35, C16orf86, CROT, DLGAP3, DRC1, FAM24B, FKBP7, FUS, HPS3, IGFL2, LY9, PKIB, POLH, SMARCD3, SNRPE, TDRD5, TPPP2, TRIM36, ULK4, ZDHHC19

Column: NIHMS377161-supplement-12.pdf-646-DEFB119
Genes (18): ALDH1L2, BEND6, CDK6, CXorf51A, DHX8, GPR155, KLRG2, LSM14B, MYORG, PPP1R3F, PTBP1, PTGER1, SLC28A1, SNX32, SPATA46, TTLL11, ZGRF1, ZSCAN2

Column: NIHMS377161-supplement-12.pdf-647-C14orf73
Genes (14): BHLHE41, CATSPERG, CLEC16A, CSMD1, CST6, CTSC, DIO2, LYPD4, MAJIN, MPRIP, PRKAG2, SPPL2C, YIF1B, ZFP57

Column: NIHMS377161-supplement-12.pdf-649-PSMB2
Genes (13): APOH, C20orf141, C8orf34, CXorf65, GPR150, LELP1, NUTM1, RASGRP4, RNF133, SLC22A8, SLC35D3, UNC5D, ZNF333

Column: NIHMS377161-supplement-12.pdf-650-HESRG
Genes (18): ATP8A2, BUD23, DHDH, DNAAF6, DPPA3, FAM228A, FOXH1, GGN, HYCC1, LHFPL6, ORAI2, PXDC1, RAB3IP, SLC5A12, SPACA7, TMEM92, TRIO, TYSND1

Column: NIHMS377161-supplement-12.pdf-651-Unnamed_1
Genes (11): ADAD1, BOLA2, CNTD1, GARIN1B, KHDC3L, OTP, PLAAT5, PPP1R17, SFXN4, SLC6A19, TMEM114

Column: NIHMS377161-supplement-12.pdf-652-FRAS1
Genes (16): C1orf94, CFAP107, CFAP20DC, CFAP68, FANCD2OS, FOXO3, IQCF5, MICAL3, NCAM1, NNMT, PLEKHA8, ROPN1, SLC35F3, TECR, TPD52L3, ZYG11A

Column: NIHMS377161-supplement-12.pdf-653-Unnamed_1
Genes (16): APOC2, CCDC62, CFAP299, DPF1, EGR4, GATM, GBP1, MANEAL, PRCP, SAXO1, SPMIP5, SUN3, TIMP2, TMEM174, TMEM31, TTBK2

Column: NIHMS377161-supplement-12.pdf-654-SLC22A9
Genes (16): ADH4, ARG1, CCDC74B, ITPRID1, KLK3, MUCL3, OSBPL10, PAX3, REG3G, RNF31, SELENOP, SEZ6L, SLC12A3, SLC25A29, SLC39A5, ST3GAL3

Column: NIHMS377161-supplement-12.pdf-655-Unnamed_1
Genes (21): AP4B1, APOA1, C2CD3, CAPS, CASP14, ELP2, EVX1, GATM, GUCA1A, JAM3, MMP8, OTX2, PCDHB2, PIGG, RC3H2, RIDA, SEPSECS, SLU7, SMPD3, TOR1AIP2, TRPM7

Column: NIHMS377161-supplement-12.pdf-656-RBP2
Genes (33): ABCG8, ANGPTL1, CACNG4, CELF5, CENPH, CHRAC1, COL12A1, CRX, EOMES, FBXO6, FFAR1, FGF10, GPR55, IRAK2, KCNIP3, KLK4, LY6G5B, MIXL1, NPBWR1, PCDHGC4, POLR3A, PRM3, PRRT1, RBSN, S1PR3, TAL2, TAS2R5, TIMM13, TNFRSF10A, ULBP3, USF1, WDPCP, WNT3

Column: NIHMS377161-supplement-12.pdf-657-WDSOF1
Genes (30): ASAH2B, ATF7IP, BRI3BP, CAMK2D, CLEC3A, COG1, COX19, CTLA4, CTTNBP2NL, DMGDH, EPHA8, FGF11, GALNT4, HOXA13, LARP1B, LPAR5, MUC12, MYLK2, NOG, NTF4, PDCD7, RAB11FIP1, RALGAPA2, RBM33, RXFP1, SH3PXD2B, STK36, STON1, USP53, ZNF587

Column: NIHMS377161-supplement-12.pdf-658-RBM33
Genes (31): AARS2, ANKRD54, ARFGEF3, BMPR2, BRWD1, C14orf132, CEP44, CIP2A, COL12A1, DDX55, ERI1, GPR180, ING3, JCAD, KIAA1586, KIF21A, KRT80, LNPEP, LRP10, LRRCC1, LYRM7, NCKAP5L, PABPC1L, RAVER2, TENM2, TRIM56, TUBD1, USP28, ZNF207, ZNF33A, ZNF875

Column: NIHMS377161-supplement-12.pdf-660-Unnamed_1
Genes (29): AP4B1, BDP1, BPTF, BRWD1, ELMOD1, EPS15L1, FILIP1, GNAO1, GPATCH2L, HES2, HIBADH, HOXC9, LIN52, MUC20, MYCT1, PHF20L1, PPP1R9A, PRDM15, RBPMS, RNF213, SGO1, STOX2, TAMM41, TRAF3IP3, UBE2F, UGGT1, ZFHX2, ZFP28, ZNF658

Column: NIHMS377161-supplement-12.pdf-661-FANCM
Genes (24): ADGRE2, AGPAT5, ANAPC1, ANKRD11, CAPN1, CCM2L, CHDH, GXYLT1, IBA57, ITGBL1, LENG1, MAP1LC3A, MICAL3, MIER3, MTAP, N4BP2, PNMA8B, RIMS1, SMURF2, TBCEL, USP15, ZKSCAN2, ZNF30, ZNF490

Column: NIHMS377161-supplement-12.pdf-662-Unnamed_1
Genes (24): ADCY1, CCDC102A, CENPL, EPG5, FARSB, FAXC, GIMAP2, HERC4, IGDCC3, KIAA1217, PATJ, PHACTR1, RBBP6, RHBDD2, ROR1, SCEL, SDF4, SDK2, SFXN1, SYT7, TMEM67, TTYH2, USP37, ZNF678

Column: NIHMS377161-supplement-12.pdf-663-TLR4
Genes (20): BCLAF3, BPNT1, HECW2, KATNBL1, KIF16B, KIF26A, MAPK8IP3, NECTIN2, PIGN, PPFIA2, PRSS27, RALGPS2, SGTB, SKIC8, SPRR3, STUM, UBXN10, YPEL3, ZDHHC24, ZNF707

Column: NIHMS377161-supplement-12.pdf-664-MED12L
Genes (22): ADAMTS10, C2orf68, CLCN5, CTTNBP2, GRHL3, ISY1, LZTS2, MACC1, MBNL2, NDUFC1, NSMAF, PARD6G, SAP30L, SLC39A3, SLC60A2, SPEG, SYNPO2, TRDMT1, U2AF1, VEPH1, ZNF471, ZNF616

Column: NIHMS377161-supplement-12.pdf-666-GUSBL2
Genes (22): ASPM, CALHM5, DNHD1, DSEL, FMNL3, HM13, MASP1, MYORG, PCSK7, PELI1, PPP1R3F, PRR11, RSBN1L, RUNX2, S100A7A, SETX, SLA2, SLC22A16, USP21, YME1L1, ZNF530, ZNF554

Column: NIHMS377161-supplement-12.pdf-667-Unnamed_1
Genes (19): ADGRD1, AOPEP, ATXN7L1, CCNL2, CDK13, DEPDC1, DYNLT2, GFM1, HNF4G, HS6ST3, JADE2, PDLIM2, PELI1, PGBD3, SLC25A29, SLC6A15, SNORC, WNK3, ZNF608

Column: NIHMS377161-supplement-12.pdf-668-CDH26
Genes (20): B2M, CCDC18, DCAF6, GPR161, HABP4, ISL2, KIAA0232, KIAA1328, MTMR14, PPP6R3, RANBP10, SAMD15, SIAH1, STYXL1, TMEM132C, TTC17, TTC21A, TTLL9, ZNF552, ZSWIM5

Column: NIHMS377161-supplement-12.pdf-669-ZNF598
Genes (20): AGBL3, CCDC150, CNTNAP4, DCLK3, FBXL16, FBXL20, KCNS2, MUC17, NOXA1, PCCA, PCMTD1, SCARB1, SHROOM4, SKIL, SLC5A9, SRSF3, SYNRG, WIPF3, ZFYVE28, ZNF461

Column: NIHMS377161-supplement-12.pdf-672-Unnamed_0
Genes (20): ABHD1, ANAPC4, ARHGAP8, COL9A2, CREB5, GALNT16, HELZ2, LIN37, LRRC3, MEGF10, METTL8, NOL6, NSFL1C, PCSK7, PCYT1B, PLD1, QRICH2, SLC26A6, SP3, ZNF771

Column: NIHMS377161-supplement-12.pdf-673-Unnamed_1
Genes (15): ADAM33, ANK2, ATG16L1, CARD14, CDC50A, CRB3, CTSS, DIAPH3, EML4, EXOC6, HIVEP3, NEURL3, PARP14, SCAF11, XYLT1

Column: NIHMS377161-supplement-12.pdf-674-C20orf134
Genes (17): ABTB2, APIP, BAD, GLDN, MTRFR, OCIAD1, PROCA1, PRXL2A, PSMA3, SLITRK4, TLN2, UGT1A6, USP48, VWA5B2, WDR93, XRCC5, ZNF596

Column: NIHMS377161-supplement-12.pdf-676-POM121L9P
Genes (14): ACKR3, CCNB2, COG6, COX4I2, NRK, PAPPA, RBBP9, RTL9, SPEF2, SPIB, TEX15, UBE2G2, ZIK1, ZNF346

Column: NIHMS377161-supplement-12.pdf-677-TRIM69
Genes (15): ASXL3, DDX11, DNAJC5B, DOCK8, DSEL, FAM131A, FBXO3, FLT1, GTSF1L, KIF13A, KLC1, LTBR, PRICKLE1, RNF32, SYT8

Column: NIHMS377161-supplement-12.pdf-679-Unnamed_1
Genes (18): AFG3L2, BPTF, CCDC157, GPR180, GTF2H5, KCNA7, KIAA1549, KMT2C, NADSYN1, NUP62CL, PITPNM2, PUS10, SLC17A9, SNRNP200, SYTL2, TMED8, TMPRSS6, UBR4

Column: NIHMS377161-supplement-12.pdf-680-Unnamed_0
Genes (15): ANXA1, ARHGEF28, ARL17B, DOCK1, DPPA4, FANK1, LPIN3, MYH14, PRR29, SAMD10, SERGEF, SPDYE1, SYNRG, VCF2, XPA

Column: NIHMS377161-supplement-12.pdf-681-MBNL1
Genes (14): CNOT7, DLGAP4, DNAH8, FRMD7, JAKMIP3, MCMBP, NTNG2, SHLD2, STUB1, TMEM134, TRPM3, ZEB2, ZFR2, ZMIZ1

Column: NIHMS377161-supplement-12.pdf-683-CSMD2
Genes (15): ATXN3, BANP, GALNTL5, GRIN3A, GTF3C5, INTS4, KRT82, NCKIPSD, ODAD1, PNKD, PODN, RHBDD1, RUFY2, SIRT6, ZNF350

Column: NIHMS377161-supplement-12.pdf-684-DNAI1
Genes (15): BIVM, BLTP3A, CNTNAP3, DEFB118, KCTD16, KIZ, MCCC2, PTPN9, ROPN1, SCFD1, SLAIN2, SLC22A23, STRBP, TSPAN16, WDR73

Column: NIHMS377161-supplement-12.pdf-685-Unnamed_1
Genes (9): ATR, CCDC169, EBF1, MPRIP, NECAB1, NFIB, RIMS4, SELENBP1, SLC6A17

Column: NIHMS377161-supplement-12.pdf-686-Unnamed_1
Genes (14): ANKRD44, ARID1B, C20orf204, CD9, EFCAB6, KRCC1, POLR1B, SLC17A9, SLC35D2, TEX264, TRERF1, TRIM67, UBE2I, WDR97

Column: NIHMS377161-supplement-12.pdf-687-FLJ14213
Genes (9): CDH26, CFAP61, NUP133, PCNT, PREX2, RAB4B, RUFY1, TBC1D22B, TM6SF2

Column: NIHMS377161-supplement-12.pdf-688-MTBP
Genes (13): KLK15, LRRC8A, POLN, POLR3E, PSMG4, PTPN5, RASSF6, SLC52A3, SMIM8, TBC1D28, TCP11L1, TMEM43, TSPAN32

Column: NIHMS377161-supplement-12.pdf-690-Unnamed_1
Genes (19): BCORL1, CDADC1, COPG2, CWF19L1, EFCAB6, KLK12, MCM8, NAV1, PFDN6, PNPLA5, PPDPF, SDCBP2, SDK2, SIPA1L2, SULF2, TLE4, TOR4A, TRAPPC11, USP34

Column: NIHMS377161-supplement-12.pdf-691-Unnamed_1
Genes (18): C1RL, CDADC1, CDS2, CGA, DCAF8, EHD4, FAM167A, HAUS6, HEATR5B, HNRNPM, INTS11, KRTAP9-4, MARVELD3, MTO1, PIGG, POMGNT1, TRIM54, XRN1

Column: NIHMS377161-supplement-12.pdf-692-MAP3K7IP1
Genes (8): ARNT, ASXL3, CECR2, FAM135A, HSPA1L, OSBPL5, STPG1, ZNF44

Column: NIHMS377161-supplement-12.pdf-693-FTCD
Genes (13): C6orf163, DCAF7, HHLA1, HYPK, LARP1B, LYRM2, PRKAG2, PTPRA, RIF1, SCAF4, TRMT1L, ZFHX3, ZNF71

Column: NIHMS377161-supplement-12.pdf-694-Unnamed_1
Genes (16): ASB7, CCDC85A, CD99L2, CST11, EFCAB6, EFNA5, GGT1, LTN1, MYBBP1A, NAALAD2, RTF2, SEMA6D, SUDS3, SUPT16H, TLDC2, TNRC6A

Column: NIHMS377161-supplement-12.pdf-696-ZBTB10
Genes (18): ARHGEF26, C11orf86, CADPS, CXXC5, GGNBP2, HABP4, KIAA0825, LRRC74A, MOV10, MYH7B, NYAP2, PLEKHA8, PPM1H, REXO1, SBF2, SERTAD4, UGGT2, ZBTB21

Column: NIHMS377161-supplement-12.pdf-697-Unnamed_1
Genes (17): ABHD16B, ENOX2, ESPN, HACD3, NIBAN2, PLEKHG2, PPP1R9A, PTPRE, SCUBE1, SMG9, STK36, TMEM234, TRD, TRMT6, TTC28, VWF, ZNF445

Column: NIHMS377161-supplement-12.pdf-698-Unnamed_1
Genes (11): AP2A1, CBLN4, CPAP, EML2, EPG5, HELLS, IL33R, ITPRID1, SEL1L2, TANC1, TAS2R45

Column: NIHMS377161-supplement-12.pdf-699-Unnamed_1
Genes (12): ARHGEF12, CCDC169, FLYWCH1, GJD4, KCNT2, LDB3, ONECUT3, SEMA4A, SOBP, TAS2R45, TM6SF2, ZNF326

Column: NIHMS377161-supplement-12.pdf-700-Unnamed_1
Genes (5): ACSM1, GKAP1, KCNIP3, PBX3, TNFRSF10C

Column: NIHMS377161-supplement-12.pdf-701-ACTR2
Genes (7): AMBRA1, CADPS, MAP1LC3B2, OPN4, RPF1, SCAMP5, SEBOX

Column: NIHMS377161-supplement-12.pdf-704-Unnamed_1
Genes (13): CD44, CREB3L3, FLT4, HDAC9, IGL, IL17F, MYCN, OR1I1, RGMA, TMPRSS6, TRD, VSIG1, ZNF124

Column: NIHMS377161-supplement-12.pdf-707-SARDH
Genes (13): ADARB1, ANPEP, ARRDC1, ATE1, CDC14B, GCNT7, HSPA12B, KCNK16, LAMA3, SARDH, SCAMP5, TMEM106A, ZNF71

Column: NIHMS377161-supplement-12.pdf-708-Unnamed_1
Genes (13): BTBD9, CHD6, EMSY, HEMK2, KRTAP4-2, KRTAP4-3, KRTAP4-5, KRTAP4-9, KRTAP9-3, KRTAP9-8, NDC1, TNFRSF10C, TPM3

Column: NIHMS377161-supplement-12.pdf-711-Unnamed_1
Genes (15): ACSS1, ADARB1, ANTXR1, CABP7, CCDC197, CSTL1, DUSP15, GSX1, KREMEN1, MAS1L, OBP2A, OR5V1, TMEM108, ZC4H2, ZFP1

Column: NIHMS377161-supplement-12.pdf-712-Unnamed_1
Genes (16): ATE1, CACHD1, COX6A1, CTLA4, DNAH6, DSCAML1, FBXO5, GFRA4, H2BW2, IGL, ITIH6, KRTAP1-3, LY6G6F, RASAL2, TANC1, TRPM6

Column: NIHMS377161-supplement-12.pdf-713-Unnamed_1
Genes (24): BACH1, CC2D2A, COL12A1, DBH, DENR, DNTTIP1, ENTPD6, FAM204A, GPHN, MARVELD1, MTFR2, NDOR1, NHSL1, NOP53, PHF12, RALGAPA1, RTF2, RUNX3, SLC27A5, SNTG1, SPATA7, VEPH1, ZFP28, ZNF7

Column: NIHMS377161-supplement-12.pdf-714-PHRF1
Genes (22): ABHD13, BCDIN3D, C19orf47, CMBL, DENND4C, ECT2, GSPT1, H4C2, KLK15, LDLRAD3, NEDD1, NUDT16, PLCD3, PTGR3, RBM24, SPICE1, TC2N, TMEM200A, UBR3, UHMK1, ZNF19, ZXDC

Column: NIHMS377161-supplement-12.pdf-715-CDKN2AIPNL
Genes (25): BBS7, BOD1L1, CCDC50, CYYR1, FAM169A, GINS4, GOSR2, JADE1, LIN9, LIX1L, LRCH1, MAP3K2, MIMS1, NACC1, NXPE3, PABIR1, REEP3, SLC2A12, SLC35E1, TAF4B, VPS13C, VTI1A, WDR89, XIRP1, ZNF792

Column: NIHMS377161-supplement-12.pdf-716-MUC4
Genes (21): BICDL2, C4orf46, CALCOCO2, CMTM8, ETV6, FNBP4, ITCH, LEO1, MAML2, MAN2A1, PCNX1, PDE12, PIH1D2, PRAG1, RAB12, RBFOX1, SCAMP4, SPRED1, THBS1, UNKL, ZDHHC21

Column: NIHMS377161-supplement-12.pdf-717-Unnamed_1
Genes (18): CHAC2, HIVEP3, HOOK3, KRTCAP3, LRR1, MARVELD2, MIGA1, ORMDL3, PANK2, RHOJ, RNF183, SEC22C, SHROOM1, SYNPO, TAF3, TMCC3, TRAF1, ZBTB7B

Column: NIHMS377161-supplement-12.pdf-718-TAF3
Genes (20): AEBP2, ATF7, BDH2, ESCO2, FBXO27, FBXW2, GBP4, METTL21A, MOB3A, OSTM1, PARD6B, PIGM, RNF125, TMEM209, TP53RK, TYW5, ZNF148, ZNF25, ZNF561, ZNF92

Column: NIHMS377161-supplement-12.pdf-721-Unnamed_1
Genes (24): ABCA9, ASPNAT, B4GALT6, CCDC117, CELF1, DNAJC3, EIF5A2, ELAPOR2, FBN1, FKBP14, GANC, NOXO1, NRAP, PCGF5, PLXNC1, RPS15A, SETDB2, SLC41A2, SPOCK3, SRSF3, ST6GALNAC3, TRMT10B, UBXN2A, ZBTB20

Column: NIHMS377161-supplement-12.pdf-722-VASH2
Genes (23): ADAMTS5, CHD9, CIBAR1, DORIP1, FCRLA, FUNDC1, GSTCD, GXYLT2, IRS1, LRCH3, MDH1, MYO7B, MYPN, NUDT19, PHF20, PLEKHM3, RMDN2, RSRC1, RUFY2, SEC63, TANGO2, TTC9B, ZNF10

Column: NIHMS377161-supplement-12.pdf-723-C11orf66
Genes (20): AASDH, APOOL, ARHGEF7, ARID5B, DDX31, GATM, GGCX, GSTA4, HAPLN4, MAP3K8, MGA, NPHP3, PELI3, PGBD1, RBMS2, RPRD2, SGO2, SPOCD1, SPTY2D1, ZNF383

Column: NIHMS377161-supplement-12.pdf-726-GNRH1
Genes (21): ABCC9, APCDD1L, C3orf70, DEPDC1, FAM171A2, GAPVD1, GBP4, ILDR1, LAS1L, MINDY4, N4BP2L2, PACRGL, RBMS2, SCAF11, SPC24, SPINT1, TET3, TMF1, WDR4, ZNF141, ZNF786

Column: NIHMS377161-supplement-12.pdf-728-Unnamed_1
Genes (14): ADAMTS8, CCDC138, DDR2, DHFR2, ESCO1, PRDM1, PTOV1, RASSF6, SAMD9L, STX11, TAF1B, THAP6, TRIB1, ZNF567

Column: NIHMS377161-supplement-12.pdf-729-SRR
Genes (21): CRIP3, DAZAP2, HSPB7, KLHL28, MTFMT, PLB1, REM2, SH3KBP1, SMAD4, SRL, SYNJ2BP, TCFL5, TRAF4, TYW5, VPS53, ZFP3, ZFP90, ZNF229, ZNF514, ZNF594, ZNF626

Column: NIHMS377161-supplement-12.pdf-730-Unnamed_1
Genes (18): AIPL1, ANKRD44, CACNA1B, HFE, HOXA7, MASP1, MRTO4, PACSIN3, PLA2R1, PPIA, RHOC, SH3RF2, SLC25A16, TAS2R14, TLE4, TNRC18, UGGT2, ZIK1

Column: NIHMS377161-supplement-12.pdf-731-Unnamed_1
Genes (18): ARAP3, CHD1, CNEP1R1, COQ9, HMCN2, KDM4B, LIN54, MOBP, NSL1, PAX6, PIK3C2A, PLD4, RGL4, TMEM170B, TMEM184A, TSHZ2, VSTM1, ZNF182

Column: NIHMS377161-supplement-12.pdf-732-PRELID2
Genes (20): ATL2, C9orf85, CELF1, COX15, CREBBP, GNAS, GSTM3, JSRP1, KCTD11, LIPH, MBNL1, MXRA7, NLGN2, OGA, PHTF1, PRSS35, ROCK1, SCARA5, SP5, WDR5B

Column: NIHMS377161-supplement-12.pdf-733-FMNL2
Genes (15): ANKS6, ASPRV1, CA13, CEP97, COPZ2, METTL21A, MMP11, SPNS3, TAF10, TCF12, TMEM33, VPS53, VTI1A, XPO1, ZNF316

Column: NIHMS377161-supplement-12.pdf-735-PRKXP1
Genes (19): AKAP10, ANGPT2, ASB12, CACNA1E, CDKL3, FOXK1, GPATCH2, GPM6A, MKX, MYO19, PUM2, RAB12, RASSF8, RCOR2, RHPN1, SFR1, TINCR, TRUB1, ZNF74

Column: NIHMS377161-supplement-12.pdf-736-Unnamed_1
Genes (16): BCL2L15, C2orf81, DQX1, EPHA10, GANC, KCTD1, KDF1, LHFPL1, LMNTD2, LYPD5, MEAK7, PHLDB3, PLPP4, TRNP1, WDR90, XAGE3

Column: NIHMS377161-supplement-12.pdf-737-Unnamed_1
Genes (16): ABLIM2, ACVR2B, CYTH3, DCAF7, EPG5, GALNT5, GCLM, HMGB2, HNRNPLL, RPUSD4, SIPA1L3, SPRR2G, UBE2Z, ZBTB17, ZNF254, ZNF91

Column: NIHMS377161-supplement-12.pdf-738-CPXM2
Genes (17): ANKRD50, ATP2C2, CDH11, DYNC1H1, FAM185A, HERPUD2, HOOK3, IL17RE, LIX1, LRIG1, LTB4R, MSL3, RBM4, SRRM4, SYNCRIP, TRIP11, TUT7

Column: NIHMS377161-supplement-12.pdf-739-Unnamed_1
Genes (16): ABHD18, BTLA, CFAP91, FAM53A, GARIN1B, ITCH, ITPRID2, MED31, MOCS2, NSUN4, RIT1, SLC31A1, STX4, TADA2B, TRIM32, XPNPEP1

Column: NIHMS377161-supplement-12.pdf-740-IKIP
Genes (23): ADGRL3, C8orf58, CD2AP, EIF3B, HTR7, HUWE1, KRABD3, MMRN2, NFATC4, PLEKHG4B, PPM1E, PROCA1, RBBP8NL, RFESD, RNF130, RNF34, SEC22C, SHH, SP4, STK4, VSTM2A, ZNF346, ZNF628

Column: NIHMS377161-supplement-12.pdf-741-Unnamed_1
Genes (16): CCDC17, CDKN2B, CEP126, CTLA4, DHRS7, EPM2AIP1, FAM3C, GALNT15, HDAC7, MBP, MMAA, NDUFS1, PDE1C, SMG7, TMEM176B, VGLL2

Column: NIHMS377161-supplement-12.pdf-742-KIAA0368
Genes (9): CTXN3, CUL9, DENND5B, RIMKLA, SLX4IP, TMEM132D, TTLL10, WRAP73, ZNF324B

Column: NIHMS377161-supplement-12.pdf-743-ANO4
Genes (10): ABHD1, ADAD2, DPF3, KIF19, PRKCE, PTPN5, RNF175, SLC25A45, U2SURP, ZNF83

Column: NIHMS377161-supplement-12.pdf-745-Unnamed_1
Genes (16): ARSA, ASAP1, BNIPL, CCDC183, CFAP95, FBXO36, GALNT13, LARP6, MEGF10, RD3, SSC4D, TRAPPC13, ZBTB38, ZNF311, ZNF366, ZNF439

Column: NIHMS377161-supplement-12.pdf-746-Unnamed_0
Genes (8): AQP2, BAHCC1, CFDP1, EIF3K, LLGL1, PIGM, RIF1, UGT3A1

Column: NIHMS377161-supplement-12.pdf-747-C21orf125
Genes (11): C8orf48, CCDC18, DTWD1, HBP1, HOXD13, IQCF6, KIF14, RPA1, TIFAB, TMEM120B, TPD52

Column: NIHMS377161-supplement-12.pdf-748-RQCD1
Genes (16): CASP3, CFC1, DAPP1, EIF3C, FRMPD3, GIPC3, MYO10, NT5C2, RNF151, RTF2, TEPSIN, U2SURP, UACA, WDR72, WWC1, ZIC4

Column: NIHMS377161-supplement-12.pdf-749-AGPAT6
Genes (9): AMMECR1, ATP9B, FAM135B, GALNT1, MNT, MRPS5, PHPT1, RIPPLY2, SAMD3

Column: NIHMS377161-supplement-12.pdf-750-Unnamed_1
Genes (11): ADAT2, CCDC50, DHX30, MDM4, NAA25, PTBP1, SCFD2, STMN4, TMEM132B, TTC16, UCMA

Column: NIHMS377161-supplement-12.pdf-751-TRIM62
Genes (17): C17orf67, C19orf18, CAPRIN1, FBXO43, GOPC, H1-7, IQCF3, KIN, L1TD1, MEX3A, MTG2, RAD52, RBM22, TECTA, TEX13A, TEX29, VTI1A

Column: NIHMS377161-supplement-12.pdf-753-Unnamed_1
Genes (11): ARMC8, BCAP29, BEST3, COA3, FANCA, FBXL4, IL40, ITGB2, NCDN, TMC5, TRIM63

Column: NIHMS377161-supplement-12.pdf-754-Unnamed_1
Genes (14): ACP3, CATSPERD, CWF19L2, CXCL14, ENPP5, FBXO10, HGD, IL34, MYBL1, RCOR1, SHISAL2A, SYNDIG1L, TMEM217, TRPM1

Column: NIHMS377161-supplement-12.pdf-756-Unnamed_0
Genes (10): AGTPBP1, AP1S3, GALNT5, KANK1, KIAA1217, LTBP3, MPHOSPH9, PCMTD2, PSME4, SUN5

Column: NIHMS377161-supplement-12.pdf-757-Unnamed_1
Genes (14): ADAMTSL1, CYTH2, GPHA2, LRRC71, MYOCD, NEK10, NFRKB, RAB4B, SKIC8, SLC5A11, TFRC, USP51, WWC1, ZDHHC1

Column: NIHMS377161-supplement-12.pdf-758-Unnamed_1
Genes (14): DNAJB8, DSCAM, DYNC2I2, ENKUR, FAM53B, GARIN1A, HKDC1, INTS9, KCNU1, MEIOB, PRR30, PSMA3, SORBS2, TGM7

Column: NIHMS377161-supplement-12.pdf-759-HKDC1
Genes (11): ACTRT2, ADD2, B3GNT8, CFLAR, COLGALT2, PHRF1, RAB20, RBBP4, SLC26A8, TOLLIP, TSHR

Column: NIHMS377161-supplement-12.pdf-760-Unnamed_0
Genes (12): ACTN1, ADAMTS6, ADARB2, CDK5RAP2, F7, GFI1B, GLMN, NEK6, SP100, SP8, USP32, USP43

Column: NIHMS377161-supplement-12.pdf-762-KRT73
Genes (6): GPR55, MRPS5, NRXN1, PRSS58, STAB2, TLCD4

Column: NIHMS377161-supplement-12.pdf-764-Unnamed_1
Genes (7): ENO3, LYLDT1, OBI1, PPP1R36, STXBP4, WWC2, XRRA1

Column: NIHMS377161-supplement-12.pdf-765-Unnamed_1
Genes (11): AKNA, ATP9B, CD48, EIF4E, FARP1, KLHL23, SCGB2B2, SLC25A47, SMC5, SRSF11, XPNPEP3

Column: NIHMS377161-supplement-12.pdf-766-Unnamed_0
Genes (6): ASB14, CLDN6, CREB3L2, MAGI2, PLAC8L1, SSR3

Column: NIHMS377161-supplement-12.pdf-767-Unnamed_1
Genes (9): C3orf22, GGACT, KRTAP10-12, NTN1, PID1, RAP1GDS1, TRPM7, ZBTB35, ZNF777

Column: NIHMS377161-supplement-12.pdf-768-NODAL
Genes (6): ADAM17, KLHDC4, LRRFIP1, NBPF8, PGBDF, RFFL

Column: NIHMS377161-supplement-12.pdf-769-Unnamed_1
Genes (16): ABHD12B, ALKAL2, ATL2, C1orf174, C4orf46, CACTIN, CHCHD5, DPP7, HEPACAM, IGFBP1, KCTD6, PGBD2, PLEKHA2, PLIN5, PSMC2, SIN3A

Column: NIHMS377161-supplement-12.pdf-770-hCG_1815491
Genes (19): ANTXR2, ARIH2, ATP8B1, B4GALNT4, CHD1L, CLASP2, GPIHBP1, GRAMD2B, LCN10, MLKL, PWWP2B, RBP7, RPL35A, SHE, SP3, TBC1D8B, TMEM65, TPM3, USP45

Column: NIHMS377161-supplement-12.pdf-771-Unnamed_1
Genes (17): B4GALNT4, BEND4, CHEK1, ENTR1, GATA5, GATAD2B, GK5, HGSNAT, KCTD6, MYOM3, PARP10, PCGF3, PPP6R2, RBM12B, SEC22A, TPM3, WNT7B

Column: NIHMS377161-supplement-12.pdf-772-ADAMTS16
Genes (11): ARV1, CBY3, NFATC2IP, PDE6B, RCC1L, SLC25A30, SLC6A19, TCEA2, TRIM46, USP6NL, ZNF496

Column: NIHMS377161-supplement-12.pdf-773-Unnamed_1
Genes (11): CLASP2, GARNL3, GATA5, GKN2, KDM6A, LRRC69, MAN2C1, NFYC, SLC6A18, TEX44, TUFM

Column: NIHMS377161-supplement-12.pdf-774-Unnamed_1
Genes (9): ADSS1, ENPP7, SOX5, SPG7, TEFM, TESMIN, TMEM270, UFL1, UMOD

Column: NIHMS377161-supplement-12.pdf-775-GLIPR1L1
Genes (15): ANKRD29, B4GALT3, CIMAP1B, DAZAP2, DCAF8, DNAJC21, GATAD2A, LRIG1, MPRIP, MTG1, SLC38A10, SPRN, STT3B, TEAD2, ZNF567

Column: NIHMS377161-supplement-12.pdf-776-TGS1
Genes (6): ARMH1, DOCK11, H1-7, SEZ6L2, SLC38A10, UBN2

Column: NIHMS377161-supplement-12.pdf-777-SEZ6L2
Genes (21): CLYBL, DGKE, EIF4E3, FGFBP3, GRPEL2, MAPDA, MGAT5B, MICU3, MPP7, PGM2L1, PHLDB2, PRKAA2, RBMS3, RC3H2, SLFN5, SMCR8, SMN1, SNX5, SPATA6, ZC3H18, ZNF618

Column: NIHMS377161-supplement-12.pdf-778-UBASH3B
Genes (21): ADPRH, ALG10B, BMPR2, BRD10, CREBRF, CUL1, DBF4B, EMP2, FBXO9, FRS2, IFT54, KLF7, LRRC58, LRRC70, OGFRL1, PRKAA2, SLC45A3, SYS1, TMEM25, TNRC6B, TTC39C

Column: NIHMS377161-supplement-12.pdf-779-Unnamed_1
Genes (22): ANKRD11, C21orf58, CBFA2T2, CEP152, DDI2, DDX56, DPF3, EPHA7, GLYCTK, HEXIM2, HPS3, KLHL36, LRRFIP1, MDGA1, NNT, POFUT4, RAB3IP, SLC8A1, TRERF1, UBR1, ULBP2, USP54

Column: NIHMS377161-supplement-12.pdf-780-Unnamed_1
Genes (22): ANKRD13C, C9orf85, CFAP410, DIS3L2, DUSP8, FAM171B, FRA10AC1, GABBR1, JAKMIP1, MSRB3, PDLIM3, QTMAN, SGPP2, SLC25A51, STK16, TMEM107, TOP6BL, TSHZ2, UBASH3B, UTP23, ZBED8L, ZNF296

Column: NIHMS377161-supplement-12.pdf-781-Unnamed_1
Genes (16): ANKRD13D, CACNA1C, DORIP1, EPC1, ERLIN2, LRIG2, MAP3K20, MYSM1, NF2, OPA3, PITPNC1, RAP2B, SLC37A2, TRAPPC2L, WDR89, ZNF430

Column: NIHMS377161-supplement-12.pdf-783-Unnamed_1
Genes (12): AARSD1, BPGM, IRF1, NAPEPLD, NCS1, PSMD7, PXMP4, REV3L, SACK1A, SETDB2, TCEANC2, ZNF148

Column: NIHMS377161-supplement-12.pdf-784-GAS2L3
Genes (20): ATMIN, ATP6V1G1, C2orf68, CCDC88A, DCP2, DPY19L2, KANK1, METTL15, MPP7, MTHFD2L, OBSL1, RBM20, SFR1, TASOR2, TMEM161B, TRIM11, TRMT9B, YARS1, ZNF100, ZNF207

Column: NIHMS377161-supplement-12.pdf-785-ATP5S
Genes (21): ALAS2, ATP11B, C11orf52, CSTF2, FMNL3, HECTD2, LRRFIP1, LRRTM1, MYLK3, NPHP1, OTX1, PHF8, PSEN1, PTPDC1, RBM33, RFX3, SLC35H1, SOS2, TMEM229B, TMEM33, VIRMA

Column: NIHMS377161-supplement-12.pdf-786-SLC30A4
Genes (19): ACY1, AGBL5, AHNAK, ANKRD13A, ATE1, EYA4, GTF3A, KIAA1549, OARD1, PANK2, PSMG1, RAB3IP, SLC60A1, TIFA, TMED10, TNFRSF11A, UACA, VWA3A, ZSWIM9

Column: NIHMS377161-supplement-12.pdf-787-Unnamed_1
Genes (15): C9orf85, DENND5B, FIBCD1, IRS1, KLF12, RHOJ, RNF145, RPS27L, SLC33A2, SPOP, SRSF8, TM9SF1, TRIM50, UBXN2B, ZNF780A

Column: NIHMS377161-supplement-12.pdf-788-Unnamed_1
Genes (21): ALDOA, ASPM, BRD4, C1GALT1C1, C2orf69, CELF4, DENR, FIGN, MACF1, MATR3, MCM6, NSUN7, OTUD7B, REG4, RFTN2, SQSTM1, SULT1A1, TEPSIN, UBE2E1, ZNF616, ZNF681

Column: NIHMS377161-supplement-12.pdf-789-FLJ39632
Genes (15): C1orf52, CCAR1, CIAO1, DNAH1, DNAJC30, DOCK8, HNRNPD, ITFG1, KLF12, LMOD2, MTHFR, RNF144B, SEC22C, TSR1, ZNF148

Column: NIHMS377161-supplement-12.pdf-792-FDX1
Genes (15): ABCA9, ANGPTL1, CDK15, CR1L, DCAF16, DNAJC30, FUBP3, KDM5C, LTV1, MDFIC, PPP2R3C, RDM1, UBE2B, VRK3, YBEY

Column: NIHMS377161-supplement-12.pdf-793-ABCC3
Genes (13): AURKB, CCDC40, CCDC88A, CORIN, FARP1, MMP28, MOV10L1, MSI2, PDE1C, RTKN, SLC35G1, SPACA9, ZNF638

Column: NIHMS377161-supplement-12.pdf-795-Unnamed_0
Genes (12): BDNF, C1QTNF7, DGKZ, EIF1AD, ESYT2, LCN8, MARVELD3, NAPA, SLC19A3, THBS1, TRIM65, ZNF710

Column: NIHMS377161-supplement-12.pdf-796-LRRFIP1
Genes (12): ARHGEF7, CCDC120, CEP152, FBXL6, GPC2, IGFL1, IRF5, POGK, PTPRA, RAB1A, S1PR1, TICAM2

Column: NIHMS377161-supplement-12.pdf-797-SHROOM1
Genes (16): AFF4, ATP8B3, CDH4, CEP68, CHORDC1, DCBLD2, FLACC1, GALNT15, MAP6D1, MKX, PXYLP1, RAPGEF6, SCARF2, TRA2B, TSLIG3A, ZNF708

Column: NIHMS377161-supplement-12.pdf-798-C7orf44
Genes (11): CERS5, CFAP65, CTTNBP2NL, IL12RB1, ITGB6, PROM2, RAB3GAP1, RPL7, SMIM12, TRARG1, ZRANB3

Column: NIHMS377161-supplement-12.pdf-799-Unnamed_1
Genes (12): EPHX4, GJA3, GPX2, KAT2B, MTHFD2L, NEGR1, PLEKHH2, PML, PSG5, RORA, TMEM213, VWDE

Column: NIHMS377161-supplement-12.pdf-800-SLC30A7
Genes (10): CFLAR, GPR156, LPCAT4, MCF2L, RBM14, REXO2, SLC22A5, TM9SF3, TMED9, TTC23L

Column: NIHMS377161-supplement-12.pdf-801-Unnamed_1
Genes (13): ANAPC5, CHD9, DCUN1D3, JAK1, LARP1, NCKAP5, PYGO2, RALGAPA2, SLX4, SMC1A, SNX24, TEPSIN, ZNF710

Column: NIHMS377161-supplement-12.pdf-802-SLC5A10
Genes (12): CD109, DACH2, FAF1, FIGN, GCNT1, MAPDA, OCIAD1, PGAP1, SP8, TULP4, VAPA, ZFAND6

Column: NIHMS377161-supplement-12.pdf-804-Unnamed_1
Genes (11): ADAM11, AK9, ARMH1, ECHDC2, KBTBD8, KLC3, MTHFD1, PPM1L, TMEM106C, TMEM107, ZNF555

Column: NIHMS377161-supplement-12.pdf-806-Unnamed_1
Genes (10): BBOF1, CCDC142, GALNT2, LYRM7, NUP153, PM20D1, TCTN2, UBTF, ZEB1, ZNF207

Column: NIHMS377161-supplement-12.pdf-807-Unnamed_1
Genes (6): ACAD9, ATP2A2, C10orf53, C12orf42, RTCB, TTBK2

Column: NIHMS377161-supplement-12.pdf-808-ASPRV1
Genes (16): ASXL2, CBX2, COMMD6, ITPR1, ITPRIPL1, MSRA, NSMAF, PLA2R1, PLG, PSTK, SEC14L1, SEC14L2, SFSWAP, TNRC6B, TPD52L3, ZNF81

Column: NIHMS377161-supplement-12.pdf-809-Unnamed_1
Genes (8): FBN3, HMGCS2, LRIG1, RHOBTB3, RIF1, SPMIP8, TMEM174, VPS36

Column: NIHMS377161-supplement-12.pdf-810-DNASE1
Genes (9): ACOXL, CHLSN, ERGIC2, MSH6, PPP1R3C, RORA, SYN2, TRMT10B, XPO7

Column: NIHMS377161-supplement-12.pdf-811-Unnamed_1
Genes (8): ATAD3C, C16orf78, CSNK1A1, IFT80, PFKP, SLC2A9, SULT1C2, ZNF345

Column: NIHMS377161-supplement-12.pdf-812-Unnamed_1
Genes (13): ACOD1, AQP2, ARMC3, DPPA2, DRC12, EMG1, FLRT2, HIPK2, SYNJ2, TK2, TMC5, TOM1L1, UFSP1

Column: NIHMS377161-supplement-12.pdf-813-Unnamed_1
Genes (11): AFMID, BPIFA3, DMRTB1, HBM, LYLDT1, LYRM7, NANOS3, PRKAA2, SLC35F5, SPATA3, TOR1AIP1

Column: NIHMS377161-supplement-12.pdf-815-Unnamed_1
Genes (10): CASP9, CLIP1, GSPT1, KCMF1, MROH2B, MTCL1, NPL, SLC6A15, ZNF341, ZNF546

Column: NIHMS377161-supplement-12.pdf-816-Unnamed_1
Genes (5): CBS, EIF3M, HS3ST5, KCTD4, PGA3

Column: NIHMS377161-supplement-12.pdf-818-Unnamed_1
Genes (6): ARMC9, CACNA1E, HBS1L, KCNC2, TTBK1, WDR41

Column: NIHMS377161-supplement-12.pdf-819-Unnamed_1
Genes (12): CYP19A1, GSDMB, HERC1, JARID2, PLCB4, REC114, SEC14L3, SEZ6L, TBX5, TFRC, TOR1AIP2, TTC23

Column: NIHMS377161-supplement-12.pdf-820-Unnamed_1
Genes (8): CDC42BPA, CDRT15, CLASP1, CPA5, GINS4, IL23A, NOTCH4, PCGF2

Column: NIHMS377161-supplement-12.pdf-822-Unnamed_1
Genes (10): CASR, CDRT15L2, CHLSN, CTC1, DAB2, FAM221B, FSTL1, PCBD2, SPEM1, ZFYVE16

Column: NIHMS377161-supplement-12.pdf-823-Unnamed_1
Genes (6): ANO6, FCF1, ITSN2, KRTAP19-3, LRCH3, UNC5C

Column: NIHMS377161-supplement-12.pdf-824-Unnamed_1
Genes (8): C2CD4A, FAM124A, FOXN4, OPA1, RAB5A, RPGRIP1L, TBC1D8, TMEM59

Column: NIHMS377161-supplement-12.pdf-825-Unnamed_1
Genes (6): ASNS, CMAS, EPAS1, KDM8, SLC35E4, ZC3H3

Column: NIHMS377161-supplement-12.pdf-826-Unnamed_1
Genes (6): ACTG2, AP4E1, BMP6, ITIH4, LOXHD1, SAE1

Column: NIHMS377161-supplement-12.pdf-827-Unnamed_1
Genes (6): CFAP300, DPPA4, ETS2, SEC14L3, SRSF4, UVSSA

Column: NIHMS377161-supplement-12.pdf-829-Unnamed_1
Genes (19): APLF, ARHGAP30, CCDC15, DIPK2B, EXD3, FBXL22, GK5, HR, LARP7, MACO1, MAPK15, MIB2, RNASEH1, TEX19, TMEM65, WFIKKN2, ZNF385C, ZNF654, ZRANB2

Column: NIHMS377161-supplement-12.pdf-830-Unnamed_1
Genes (11): ANKRD10, CEP44, CHRNB2, KLHL27, NEDD4L, NIT1, NUP58, RCOR3, SPMIP9, TCEA2, TSEN54

Column: NIHMS377161-supplement-12.pdf-831-Unnamed_1
Genes (9): BTNL9, CCNL1, FAM81A, GID4, LIMCH1, MICALL2, NEIL1, PGBD2, RNF213

Column: NIHMS377161-supplement-12.pdf-832-Unnamed_1
Genes (7): AFG2A, APLF, CFAP47, DPPA5, MAPK15, MIB2, SPATC1

Column: NIHMS377161-supplement-12.pdf-833-Unnamed_1
Genes (9): ATP11A, COL4A4, FOXD3, IGF2BP1, LSM11, NUDT10, TRUB1, WIPF3, ZNF518B

Column: NIHMS377161-supplement-12.pdf-835-FLJ22536
Genes (12): ABCA5, ARHGAP21, CBY3, CPNE8, DNAAF4, DOCK1, HSPD1, KLHL23, RFTN2, SCARF2, ZNF320, ZNF326

Column: NIHMS377161-supplement-12.pdf-836-IQGAP2
Genes (13): C18orf54, CARNMT1, CAVIN4, CRLS1, DHFR2, DYNC2LI1, E2F7, ESS2, OFD1, OGFOD1, SLC8A1, UQCRC2, ZNF250

Column: NIHMS377161-supplement-12.pdf-837-NEBL
Genes (12): C3orf62, FAM124A, INKA2, MBD1, MIS18BP1, MSS51, RHEB, RIF1, TSLIG3A, TTN, TYW5, ZNF738

Column: NIHMS377161-supplement-12.pdf-838-Unnamed_1
Genes (10): APOL6, DNASE1, IGIP, MACF1, MDM4, OR2W3, PLCL1, SAXO5, SLC16A7, VMO1

Column: NIHMS377161-supplement-12.pdf-839-Unnamed_1
Genes (16): ARL17A, BROX, CSMD1, FDFT1, HECTD1, IQGAP3, LIN7B, MIX23, MKX, NTM, PIK3C2A, QRSL1, SHROOM1, SLC16A11, WDR4, ZNF814

Column: NIHMS377161-supplement-12.pdf-840-LOC100133142
Genes (19): AKR1A1, ARID5B, BMPER, C2orf80, DGUOK, DPP7, DRAM1, ERICH1, FAM20A, FOXN3, GRK4, MAP6, MYO5A, NKAIN2, PTPN2, RAB3C, RHOV, SFXN5, TCEA3

Column: NIHMS377161-supplement-12.pdf-841-APEH
Genes (18): ABHD4, ANKRD18A, ARAP1, ASPH, CSPP1, FBXL17, FNDC3B, GCNT7, KIDINS220, LRRC7, PHF11, PSMG4, RNF180, SAMD8, SLC4A1AP, TRIM45, ZBP1, ZNF709

Column: NIHMS377161-supplement-12.pdf-842-SDK2
Genes (13): ACAP1, CBX5, CCNE1, CGAS, CHSY3, IDI1, ITGA8, KRABD5, METTL3, RGS12, SYTL3, SYTL5, ZNF81

Column: NIHMS377161-supplement-12.pdf-843-LSM11
Genes (11): BCL6B, BOLA2, DLX1, HDAC2, LRR1, MIMS1, OTX2, PAQR7, PROX1, SIN3B, SNRPA1

Column: NIHMS377161-supplement-12.pdf-844-Unnamed_1
Genes (14): ADAMTSL5, ADGRL3, ANKRD33, CUL4A, LRIG2, MEF2A, MEIS1, NDUFS7, NUMBL, SDAD1, SREK1, THRAP3, TNRC18, TSPAN16

Column: NIHMS377161-supplement-12.pdf-845-WDR90
Genes (15): AFG2A, ATXN1, BRD8, CELF2, FAM187B, FBRS, GPATCH2, GRIK4, MATR3, METTL15, NAPEPLD, PHKB, RPS27A, TMED5, USP6

Column: NIHMS377161-supplement-12.pdf-846-Unnamed_1
Genes (15): CCBE1, CLIP1, CPEB4, DGKG, DNAH14, EMILIN2, FBXO45, GLUL, MCOLN3, RAB3C, RREB1, TACC1, TNRC6C, ZFPM1, ZNF789

Column: NIHMS377161-supplement-12.pdf-847-LOC642236
Genes (11): GSK3B, HECTD1, IMMT, MYADML2, NIPBL, SLC25A37, SLC38A1, TAFA4, THUMPD3, TMEM64, VTI1A

Column: NIHMS377161-supplement-12.pdf-848-C8orf42
Genes (10): ARL10, ASXL1, DCUN1D1, G3BP1, PDE4A, QPRT, WAC, ZBTB11, ZFP90, ZNF567
